Paper: PMC8668915
Source: Rummagene, which extracts columns of genes from supplementary tables. Genes are given as human symbols even where the study used another organism, and not in the table's order.

Column: 41598_2021_3468_MOESM4_ESM.xlsx-Raw_data_NR3C1_GR-Raw_data_obtained_from_Real_Time_PCR
Caption: Supplementary Information 4
Genes (9): ACKR2, ARHGEF15, ATP5PF, C5, C6, CD80, F5, MAB21L3, TWF1

Column: 41598_2021_3468_MOESM4_ESM.xlsx-Raw_data_Nr3c2_MR-Raw_data_obtained_from_Real_Time_PCR
Caption: Supplementary Information 4
Genes (13): ACKR2, ARHGEF15, ATP5PF, C5, C6, C7, CD80, F5, F7, MAB21L3, NDUFA2, SEMA4D, TWF1
